Paper: PMC10891738
Gene lists read by software from the paper's tables and supplementary files (Rummagene). Names were converted to human gene symbols, whatever the organism studied; row order is not kept.

Column: vetsci-11-00070.nxml-Table_1-Target_Gene
Genes (5): STAT3 PPARG CEBPA PCNA GAPDH
